Paper: PMC7232022
Source: Rummagene, which extracts columns of genes from supplementary tables. Genes are given as human symbols even where the study used another organism, and not in the table's order.

Column: main.nxml--Protein
Caption: damaged by ROS, but also the organelles that release ROS in the first place (**Table 1**)  Redox-sensitive proteins in autophagyMCOLN1KEAP1p62ATG3ATG4BATG7ATM
Genes (6): MCOLN1, ATG4B, KEAP1, ATG3, ATM, ATG7
